Paper: PMC8836329
Source: Rummagene, which extracts columns of genes from supplementary tables. Genes are given as human symbols even where the study used another organism, and not in the table's order.

Column: pone.0261282.s002.xlsx-Sheet1-Square
Caption: Bovidae teeth stored at INSAP (EM-274, EM-209, EM-223, EM-293, EM-877, EM-816; S2 Fig and **S2 Table**)  OSL and combined US-ESR samples dated in this work.*: US-ESR samples recalculated from Janati-Idrissi et al. [30].(XLSX)  Click here for additional data file
Genes (6): CENPX ELSPBP1 F10 F11 F9 PPT2
